Gene lists read by software from the paper's tables and supplementary files (Rummagene). Names were converted to human gene symbols, whatever the organism studied; row order is not kept.

Genes (2248): PEF1, WDR54, FSTL1, LSM8, RAD23B, DDAH2, CLIC1, TECR, PLIN3, CALD1, ISOC2, PRDX1, POLR1F, ADI1, RHNO1, TMSB10, SLIRP, UBXN1, PEBP1, CNOT7, RPL36A, GLRX5, ATP5MF, RPL27, VSNL1, SNRPE, SELENOW, SSU72, OSTC, MRPL32, NOP16, RDX, RPL7A, CNN3, ANXA7, NDUFA10, PAPSS1, SFT2D1, CFL1, TMEM256, SRP14, HSPE1, TMEM134, CCDC25, PSMC1, EIF2A, MAPK1IP1L, UBE2H, LAMTOR1, RER1, TUBB6, MAF1, UBE3A, TATDN1, RBPJ, RPL29, CUTA, RARS1, DDIT4, RPL35A, GSPT1, EMC10, POLR1H, ARPC3, RPL26L1, ANXA2, SUGT1, DRAP1, GAL, CNDP2, NDUFB7, PFN2, BEX4, MPST, RCC2, DNAJC15, GAPDH, CCNB2, TXNDC12, SPCS2, GHITM, NAXE, REXO2, ENY2, GSTP1, NDUFA5, TPM2, THYN1, ACIN1, TCERG1, LTA4H, RCC1, TDRP, G3BP1, MYO10, TSPAN6, PGK1, ARL6IP6, POLR1D, BUB1, PFDN2, PHF3, GGCT, CCNA2, ZDHHC4, CTNNA1, COA8, IMPA2, DCAF7, ZFYVE21, TCEAL9, MRPL57, DPM1, CDKN3, NKTR, SPINT2, GPATCH4, ATP5PO, SPAG7, CDCA2, TIMM17A, AMZ2, C1QBP, POLR2L, TIMP1, ITM2B, PRPF40A, PUS1, COX11, TP53RK, PRRC2C, RPL12, RRAS2, DNAJC7, HIKESHI, SRI, DIMT1, MTDH, CHLSN, SDHD, HSD17B4, ATXN10, KRT18, RPS19BP1, DNAJC2, LARP7, ACOT7, CD59, CALM2, TAF9, DHRS7, RALBP1, SET, ALKBH7, MCM3, PPP2CA, NDUFS3, KNSTRN, IGF2BP3, NUCLEOLIN, GCHFR, ALPL, MRPS25, NME1, GYG1, NPM1, SMIM19, SLC25A33, UQCRC2, ZNF593, MRPS18B, ZRANB2, RPL5, CBX5, ATP5IF1, TMEM11, IGBP1, FAM162A, COX17, RUVBL2, ATP5F1E, GGNBP2, NUTF2, MTHFD1, TERF1, PHB1, IPO7, MEA1, PDIA3, ATG12, PAIP2, LSM10, SFRP1, CAPZA2, DNPEP, H1-10, PSMC4, USP14, MYBL2, UBE2L3, SMIM10L1, BZW1, SUDS3, NAA15, BRD3, NDUFAF4, SEM1, INO80C, PHF5A, POLR2C, RPP30, DHX29, CLNS1A, GNB1, CDC123, KATNBL1, GINS2, NOLC1, DNAJC9, HMGXB4, G2E3, CNIH1, TUBB2B, POLR2E, CD164, NUP93, AIMP1, SNU13, RSF1, CD9, TUBA1C, WSB1, FAU, PAK1, FIBP, ATP1B3, TMEM147, ACTR2, PSMA2, SEC13, UGP2, DMAC2, LARS1, EEF1AKMT2, BABAM1, RPS15, EMC6, POP7, CNPY3, MRPL33, RTCB, CCT3, PTTG1IP, SLX9, GTF3C6, NOP58, TFDP2, CALM1, HELLS, NUCKS1, RPL31, MRPL14, GNPDA1, TMEM123, DKC1, COX8A, HPF1, CYBA, CRABP2, MGST1, PTGES2, TET1, EXOSC1, NIPSNAP1, HSPA5, RBPMS2, PHC1, RNF5, CIAO2A, AKR1B1, OAZ1, FUNDC2, MCUR1, NOB1, TIAL1, SELENOF, NDUFA11, SNX2, BCLAF1, DGUOK, MT-CO3, ESF1, GRHPR, MRPL45, MEST, EMC4, SINHCAF, MAP1B, UQCRH, PLPP5, CENPE, BUD23, MT-CO1, CIB1, ATP5ME, STIP1, TIMM8B, MKI67, TRIM27, CNIH4, ARIH2, THRAP3, SERF2, DPY30, AK2, EIF4EBP1, CHAF1A, RNF181, IDH1, CCNB1IP1, TMEM50A, SLC25A6, JTB, ELOVL6, SRSF11, DEPDC1, CNPY2, SGO2, RAC1, DYNLT1, EBNA1BP2, FBLN1, ILF2, TUBA1A, TMCO1, NUP37, TAF6, EIF3A, SGO1, CFAP298, UBE2R2, CCT4, NOPCHAP1, BCAS2, CLDN7, TTC1, NUDT21, NDUFB1, COA1, BCL2L12, RNMT, COX6B1, ALG8, STMN1, GNAI3, KDELR2, FKBP1B, CCDC34, C19orf53, COPS5, TFG, PIMREG, ALG3, ERG28, PNO1, PSMD11, RPS29, NDUFB5, CENPX, SEPHS1, NFU1, CKAP2, SCAF11, TMEM208, GCA, PNN, ASF1A, IDI1, RPL22L1, SRSF5, SKIC8, DEF8, HJURP, MRPL11, NCOR1, MAP2K1, ZNF90, NFE2L3, EPRS1, PDHA1, TFAM, NIT2, AKR1A1, CYB5R3, RPL18, SDHC, DAP3, SELENOK, THOC3, RBM7, RPAIN, RPL35, INTS13, ZPR1, MRPL58, EIF4E, PRDX6, HSD17B10, CSTB, APEH, UBE2D2, TCF7L1, EEF1B2, ARL6IP1, SF3B5, NT5DC1, TMEM126A, RPS15A, CLDN6, CSNK2B, CSNK2A1, TMBIM6, ATP5PD, NDUFB2, COX5B, NSD1, ENO1, RTN4, LMAN2, RPL7L1, JMJD1C, SEC61G, DCAF13, RPS21, METTL26, MAGEF1, PSIP1, TXNL1, IFT25, ZNF22, SNX6, ALDOA, NDUFAF3, NANS, RRP1B, TIMCC, SMARCE1, PLPP2, MED28, SSR2, DYNLL1, SNRNP40, ATIC, HOOK2, PPP1R12A, PRMT1, PCCB, ATP6V0E1, RAN, SRPK1, MGST3, MRPL3, LMNB1, RSBN1L, DENR, LIMD2, SUB1, APOO, HSPD1, CD24, CENPN, AP1S2, UBE2E2, LAPTM4B, LAPTM4A, PAWR, THOC7, COA4, UXT, VAMP8, SRSF4, VCAN, ANP32B, CLDN10, KLHL23, ERH, PSMC6, KDELR1, PHB2, PCBP1, EPCAM, RPL7, RPS27L, SQLE, FKBP2, PHGDH, TMEM160, PLS3, CHD7, GSTO1, SCG3, GLRX3, EIF3J, CAMTA1, YWHAZ, CCAR1, H2AJ, KRR1, BCAT1, HLA-A, DIAPH2, HNRNPR, UBXN4, COMMD6, RACK1, DPPA4, BSG, TRAPPC1, RPLP0, SNRPD2, SEC61B, MRPS18A, POMP, RPS18, GPX4, DDX5, RAD51AP1, RRBP1, NGDN, VDAC1, PSMD14, MRPL39, TMEM60, FSCN1, ECHDC1, FDX1, HNRNPU, WDR45B, MRPL44, BCAP31, ATP5MJ, MTHFD2, SNRPD3, MZT2B, NDC80, CAPRIN1, PSMA3, SAT2, FBL, H2AX, MRPS15, TMEM126B, AURKB, XBP1, HMGN3, PRPF38B, ECI1, LTAP1, HMG20B, NQO1, PSMD2, METTL23, PSMG3, CPSF6, HNRNPK, KIF23, ATP5F1C, PPIE, EIF4A3, CDK1, SNRPA1, ZBTB44, TNPO1, PRXL2A, C11orf58, EIF2S1, SMIM12, CNOT2, CCNC, RPL36, EIF2AK4, ELAVL1, RPUSD3, EMG1, SNW1, DUSP6, CENPK, EIF4A1, SDHAF2, MEAF6, PHPT1, SPINT1, RAB17, C14orf119, CXXC5, VPS28, MRFAP1, MT-CO2, MRPL15, GOLGA7, RPS20, TSFM, APP, IDH2, COX20, ZFP36L1, RAB5A, PAIP1, FEN1, ESD, UQCC2, ANXA5, ECI2, PSMC5, TMEM230, CHMP5, ARID4B, BDH2, PYM1, ATP5F1B, RPL21, POLR1G, PDAP1, H4C3, ZNF511, TSC22D1, MRPL16, ARPC2, DUT, TMEM219, CMSS1, DNAJC8, CTNNAL1, MRPL12, IARS1, HNRNPDL, RRP7A, CMC1, RPS27, UNC50, RPL22, USB1, CHMP2B, LMO4, MAPKAP1, NDUFB3, UFD1, NAMPT, SF3B4, AKAP12, IMMT, PTBP1, TMEM258, RABGGTB, CMC2, NDUFA13, ATP5MK, UNC119, PPP2R2A, SH3BGRL3, UBA52, FKBP3, COXFA4, PGRMC1, MCRIP1, RPL13, KIF2C, TXN2, RNH1, CXADR, PTS, HIBCH, SUCLG2, CAP1, SNRPC, HMGN1, CYB5B, ACTL6A, TBPL1, NTMT1, FGFBP3, TAF11, ANKRD11, TAF7, SRP19, PDCL3, SERBP1, ACTN1, ANAPC16, YTHDF2, DCTN6, NBEAL1, CHMP2A, PGAM1, PTGR1, MRPS6, GULP1, MSMO1, FTL, MRPS23, DDX3X, IFT57, NT5C3B, MNAT1, SMC1A, SHISA5, SEC62, AURKAIP1, RPL37A, CAVIN3, AHSA1, RNF7, POLDIP2, MRPS22, HMGA1, SNRPG, RASL11B, NDUFB6, UBA2, COPS9, FTH1, IMP4, SRRM1, GPM6B, DLGAP5, ATRAID, RAB2A, AURKA, JARID2, ZC3H15, SSB, DDX46, PDLIM1, DESI2, AK4, NDUFC1, MYL12A, SLC25A3, RPL28, DARS1, ANAPC11, C9orf78, PLA2G12A, COPS4, TXNDC17, NDUFC2, CCNG1, UBE2T, RPA1, SSBP1, CHCHD5, TOMM7, GNPNAT1, MRPS16, WDR33, PSMA4, VDAC2, PTGES3, RBPMS, TMEM205, NCBP2, BEX2, METTL5, NDUFAB1, HACD3, CENPA, SUMO3, AAMP, BRIX1, ITGB3BP, UTP6, TTC19, CEBPZ, SKP1, PFDN6, HSPH1, ECHS1, NDUFA1, THOC2, LAMTOR5, ARMCX2, FASTKD4, POP5, HSP90AB1, UQCRFS1, DDX39A, ASAH1, NKAP, DYNC1H1, TPT1, CALU, TSR3, RPS26, SYPL1, CBX3, YWHAB, CHD4, CPNE1, HMMR, TJP1, FEZ2, ETFA, ILK, SMIM15, UBE2D1, NECTIN2, ZNHIT3, YEATS4, FAM133B, COPE, MT-ND3, DSTN, IFT43, PDLIM2, MICOS10, NDUFS8, RAD21, TMX1, MORF4L1, MT-ND5, CMAS, ATP6V1E1, EID1, RCHY1, IFITM2, COA6, ACAT2, EXOSC8, ARLN, CYC1, MPLKIP, MRPL51, PODXL, PLGRKT, UBE2A, DUSP23, ACTB, PYCARD, SNRNP25, PPM1G, CDC37, ATG5, CTSC, PNISR, RRM2, XTBD1, NDUFV1, NAPRT, HDAC3, FAM177A1, RPF2, PHIP, DEAF1, TMEM59, ACAT1, RPS11, DDX1, VDAC3, NDUFAF2, TAX1BP1, TRA2B, HNRNPA1, CASP3, KPNB1, TOMM40, TSLIG1, NDUFB10, GRSF1, TDP2, TMEM167A, SERPINH1, DHCR24, CHD9, ATP6V1G1, ATP5MC2, MPHOSPH6, SS18L2, VBP1, ACP1, RPL18A, TMED2, HSPA8, OAZ2, KRT8, SRSF10, PABPC4, SORD, RPS6, EIF3D, POU5F1, TXNDC9, ARL1, NTS, FBXO5, CHURC1, TM2D2, BPTF, EEF1D, U2SURP, P4HB, HDAC2, TSN, PTMA, BFAR, EIF1, UBE2V2, TUBB2A, METTL9, ARL2, GLRX, PSMD7, NIF3L1, DNTTIP1, LSM5, MRS2, BCKDK, UBL5, RIF1, TRAPPC6A, ANP32A, ARPP19, NDUFAF8, SNRPB2, RSRC2, PPP1CC, NSMCE1, BAX, RWDD1, DNTTIP2, MPDU1, PCBD1, NIFK, MAGOH, NUSAP1, SEC63, PBDC1, SRSF7, POLR2H, WBP11, RAB13, AKIRIN1, GTF2H5, VPS35, ZSCAN10, TIMM13, ATP5F1D, YWHAH, SNF8, USP1, PRMT5, EBP, RAD23A, BET1, SSR4, THUMPD3, NDUFA6, RPS5, VKORC1, SMC4, MRPL41, TYMS, NUDC, NOP53, MYL12B, NASP, RPL14, TRAPPC3, BTF3L4, POLR2I, C12orf57, SLC25A39, FUBP1, HSPB1, PERP, CSDE1, EXTL2, SFPQ, CIAPIN1, TGS1, PSME1, RAP1A, BBLN, METTL21A, CCDC59, CACYBP, NSD3, RPS8, CCT5, PPID, COX6C, MFF, BEX1, TAF1D, HMGA2, APIP, PEPD, ZNF24, HYAL2, PTRHD1, RMI2, AK6, LGMN, TAF12, PARP1, COX7A2, SMC2, CKS2, SRRM2, SLC25A5, TMPO, YDJC, LDHB, DMAC1, NR6A1, MESD, MZT1, EIF3K, COX4I1, PTPN2, SLC38A1, ST13, GRPEL1, IK, WIPI2, PPIB, CYB5A, ETF1, CAPZB, PSMB1, SOX2, MZT2A, AHCYL1, DHX15, FXYD5, MLF2, PSMA1, HIGD1A, SRSF9, GLO1, DENND10, NDUFV2, COPS6, HNRNPA2B1, LYPLA1, EMC9, TIMM50, MTX1, CRBN, SHC1, CENPH, CCDC12, RFC1, ADISSP, PPIF, PCLAF, MPG, MFAP2, TPM1, ANAPC15, TKT, PAPOLA, TSPAN4, RPS13, ZNF326, MYL6B, KNOP1, BCCIP, CYSTM1, RPS10, RPL4, MIX23, RAC3, LSR, POLR3K, KLHDC3, MYC, NME4, STMP1, CHEK2, PABPC1, ANP32E, ADD3, LIN28A, CCND2, RPLP2, PMF1, HSP90AA1, COPZ1, PNRC2, PSMD3, STOML2, ITPA, MARCKS, ARF4, MRPL27, CHID1, PLAAT3, MRPL4, SUMO1, KRT19, TOP1, CHMP4A, PAICS, LITAF, RAB4A, IMPDH2, TBC1D7, SLC38A2, SIVA1, GNL2, TMEM165, ITGB1, CLTA, EIF3E, EEF2, RBM17, SYF2, FABP5, EIF3M, PABPN1, MRPS9, EIF4H, ALDH7A1, SF1, LRRC59, UBE2E1, YTHDC1, DTD1, ABI2, RPS12, LSM7, YWHAE, NCBP2AS2, PSMD8, YIF1A, PPP4R2, RCN2, FAM32A, DDX17, L1TD1, ATG3, TM7SF3, CBR4, TNNT1, MT-CYB, CD320, MTA3, RPL34, GNAS, GLOD4, MRPL36, RPS9, TRMT112, SMIM30, EZR, PGRMC2, UBE2C, CBR1, CORO1B, PRELID1, MLLT11, ATP6V1F, LYPLA2, OAT, SPP1, MRPS33, SCD, TRIM24, CHEK1, PDIA6, TCEA1, CDC6, FASN, RFC2, EEF1E1, VRK1, TUSC3, CSTF3, SAE1, CHTOP, MMADHC, ERGIC2, ARMC10, UQCC3, VAPA, H2AZ1, S100A10, GNB2, CRIPT, TMA16, GADD45GIP1, DNMT1, DDX42, POLD2, ATP6V1D, NUDT16L1, NUDT1, MTCH1, RPA3, ITGAE, RPS3, NAA10, EIF3G, PPP2R1A, PIN4, TIMMDC1, GABARAPL2, UFC1, PMAIP1, CAPZA1, PIF1, NDUFS4, TPM4, VCL, UPF3A, DPYSL3, APLP2, EI24, WDR83OS, SAP18, RPL24, RPL41, TSTD1, EGLN2, LCMT1, GCSH, ZFR, RPS3A, RBM39, UBE2I, PKM, NLN, SMARCA4, MDH2, PSMB7, LCK, CTTN, NELFE, PSMB2, GPX8, NUBP2, AP3D1, COPRS, PTPN12, ELOC, DDX21, EIF4A2, RANBP1, UBE2E3, ACSL3, EIF4E2, TUBA1B, SRPK2, PRKRA, CWC27, TPM3, CINP, RPL36AL, MACROH2A1, ARPC1A, MRPL20, PDCD2, NDUFS5, RUVBL1, MAGED2, ATOX1, SUPT4H1, MT-ND1, LSM6, APOC1, WDR18, OLA1, SPCS1, EWSR1, MORF4L2, MRPS34, CKB, TM7SF2, COMMD1, POLR2J, PGLS, OST4, CAMLG, TFB1M, SEC11C, ELOB, URM1, GART, YBX3, PSMC3, PCBP2, LAMP1, TUBG1, CRIPTO, ADIPOR1, SKA2, AUP1, DFFA, DMKN, LAS1L, AP3S1, LMAN1, CCDC90B, RPN2, MRPL28, TCEAL8, MTX2, FH, YWHAG, SERP1, METAP2, PTTG1, PSMB5, RRAGA, MT1X, NUDCD2, OCIAD2, PMPCB, KTN1, LSM3, BNIP3L, SNRPD1, BLOC1S2, DDX18, COMMD7, LAMTOR4, PPHLN1, SDF4, MIS18BP1, PHLDA1, LYAR, MLEC, UQCRB, DNAAF2, MAD2L1, MRPL52, PSMC2, SSR3, ADRM1, CFDP1, PPT1, PGP, PGM1, COX6A1, SRP9, TOMM20, COX7B, PARK7, CNMD, WASF2, GOSR1, RPL11, RBM42, SDHAF3, RPL23, ARID1A, CKS1B, CIAO2B, DNAJB11, PSMA5, TACC3, RFC4, HNRNPC, COX7C, GPN3, SLC25A4, RSL1D1, CMTM6, ERICH1, SNRNP70, PRDX5, COMMD4, RAB1A, RPS4X, HSP90B1, UPF3B, KDM1A, GTSE1, CCT8, NOP10, PCNP, MCFD2, TMBIM4, PSMD4, SUCLG1, RPL39L, BRD7, PRPF31, ZFAND5, BRK1, DCPS, TMEM106C, PSMD6, COX5A, MRPL47, PRPF38A, SLC25A1, TRMT10C, RPL38, NACA, SLC2A3, ACLY, NPC2, MIS18A, RPA2, DDX6, FAM3C, SON, RAB5IF, AP1M2, KPNA2, SSNA1, RPSA, GPN1, MDK, CFAP20, DNPH1, ERP29, RPN1, CCDC47, IFITM3, TARS1, TRAF4, LUC7L, PQBP1, UTP11, SPATS2L, EIF6, MRPL17, SMC6, NBDY, ATP5PF, CALR, SCP2, RPS24, BZW2, CCT6A, TPRKB, SLC3A2, MRPL19, DYNC1LI1, RPL8, HMGN5, SNRPF, DBN1, SDHB, RNASEH1, IP6K2, RNASEH2C, ZSWIM7, LUC7L3, BEX3, RDH11, RNF114, FAAP20, IFRD2, DDT, NOL7, RTF1, TMEM14B, NDUFA2, C17orf75, MRPL9, KLHL7, IGF2BP1, PUM3, BTF3, NAP1L1, EGFL7, REX1BD, ATP6V0B, RPL6, NQO2, AZIN1, SUCLA2, SFRP2, ATP6AP2, TNPO3, RPS28, MYL6, SVBP, IQGAP2, MLST8, ETFB, NUP54, GTF2A2, CDC42, FDFT1, SLBP, APMAP, UBE2J2, REEP5, AMD1, PSME2, TIMM44, NSA2, RHEB, CEP57, HMGB2, LDHA, DSG2, ZNF207, PSAP, MCTS1, ZNF706, HNRNPH1, PFDN1, TOP2A, WDR12, DDX24, ADH5, CNBP, CHCHD1, GNAI2, BANF1, MRPL54, TRAP1, UQCR11, CDC5L, RNF26, RBM3, ABCE1, PRKCI, AP2S1, PCMT1, TCP1, LSM1, FGFR1, SF3B1, SRA1, RPL3, MYDGF, NSMCE4A, ORC6, HSPA4, CHCHD2, RSL24D1, DCP2, SRM, HINT1, SMARCB1, ELP2, RPL10A, DEK, YIPF3, STK25, NOP56, ZCCHC17, BOD1, SMAP1, EXOSC5, TUBB4B, TAGLN, EIF3F, MRPS14, NSFL1C, CCNB1, ERGIC3, POLR2K, DAD1, TIMM10B, GPX1, CNN2, STRBP, MDH1, MFGE8, BTG1, POLR3G, NUDT5, NICOL1, STRAP, DPM2, PPA2, NTHL1, CCZ1, ZMAT2, PDHB, ILF3, TIMM8A, HMGCS1, PSMB6, EXOSC7, SOD1, FERMT2, ARL3, TMEM223, LRPAP1, FUS, PCNA, SPARC, CUEDC2, CDCA3, PRKAR1A, FNTA, ZNF281, SREK1, HDHD5, PPAN, CISD1, PUF60, PHF14, EXOSC3, PRDX2, LSM14A, MCM7, CALM3, DHX36, PPP4C, PFDN4, MTIF3, MLF1, CARHSP1, DNAJB6, USP48, PYURF, EMC7, APRT, UBC, PFKL, BNIP3, SAAL1, GPS1, HNRNPM, ORMDL1, SAT1, RPS16, CCT7, KIF5B, UBL7, CELF1, JPT1, CENPW, ATRX, TRIM28, SMIM7, RBBP4, CDCA7L, NDUFB8, SNRPB, TBCB, MSH6, SRSF2, PIN1, OCIAD1, BOLA3, CANX, GRID2, DCUN1D5, MRTO4, SF3B6, PSRC1, TOMM22, LARP1, MKKS, PDPN, PA2G4, UCHL1, RAMAC, RNF126, HAT1, TUBB, HSBP1, RARRES2, GGH, HSPA9, MRPS12, DBF4, IMP3, CSRP2, APOE, MYH10, TARDBP, UBE2K, PAK1IP1, COPS8, SEC61A1, ODC1, EEF1A1, EIF5B, ENAH, AIMP2, LAMTOR2, RPS19, MPC2, RNPS1, C12orf75, MRPS21, LSM4, HES6, LY6E, ISCU, HNRNPAB, HNRNPD, GTF2I, SELENOH, MRPS10, UBE2S, ALDH9A1, NDUFB4, NSUN5, KARS1, USO1, ZNRD2, AKR7A2, AKIRIN2, SLC2A1, UQCR10, HAX1, GNL3, PCID2, MRPL22, ABRACL, BASP1, PSMG2, RAI14, BBX, UQCRC1, GJA1, SEMA6A, MAP1LC3B, H3-3A, SH3BGRL, PSMA7, GAR1, PSMD1, EDF1, MRPS18C, MRPL23, NUDT15, GMPS, LAGE3, EIF3H, EIF4G2, RPLP1, ZMYND8, RAB34, ACOT13, CCNI, ISCA2, DPH3, NAP1L4, NDFIP1, ABT1, MRPL50, LYRM4, ACTG1, IWS1, TALDO1, TK1, RPL23A, TPR, MRPS35, ATF4, ATP5MC3, ITM2C, MIF, EIF3L, SLTM, SKP2, DNAJC19, ARPC4, SERPINE2, MED21, GNG5, LRR1, SDC2, ZYX, SMDT1, SNX5, ENSA, ANAPC5, RPS2, EBPL, ZC3H13, SYAP1, MT-ND2, USP10, LRRFIP1, NDUFA8, MRPL18, SDAD1, HNRNPH3, PGD, PDIA4, TXN, PSAT1, RABL6, BIRC5, NT5C, GMNN, MOB4, HEXB, MCM5, RAB8A, ROMO1, WDR43, ISOC1, HMGB3, CCDC124, SLC16A1, DNMT3B, COA3, NIPA2, TRAPPC2L, SACK1D, UROD, RTF2, CCT2, ZNHIT1, SUPT16H, TIMM10, PPDPF, ABCF1, BAZ1B, SAR1A, DERL2, USP44, NHP2, HEBP2, PPP1R7, DDOST, ID3, MRPS2, RHOC, ZNF638, ACBD6, SMS, N4BP2L2, CTSD, CYRIB, MED4, NOSIP, MRPL13, TRAPPC4, ATP5MG, S100A11, CENPF, CHCHD6, MCRIP2, CENPU, SRP72, SEC11A, VIM, TIMM17B, EIF2S3, XRCC5, POLR2F, RIDA, MRPL21, RPL15, TMEM98, VCP, NOC2L, DNAJA2, ID1, GUK1, TMED9, RABAC1, TIMM9, ZWINT, TNFRSF12A, PSMD13, SLC35B1, EIF5, SPATC1L, EIF4B, UQCRQ, UBE2G1, PSENEN, NDUFV3, NACA2, RPL10, PRR13, ARPC5, EIF3I, RPS7, TXLNG, CCND1, CBX1, APEX1, SCO1, COPS3, MYG1, NONO, PAFAH1B3, IER2, SARAF, UPP1, SHMT2, NME3, RBX1, FKBP4, BID, MRPS11, RPS23, SCFD1, VTI1B, DYNLRB1, NES, MRPL55, INSIG1, SLC25A11, DBI, H2AZ2, G3BP2, PDCD6, MND1, SECISBP2, TPGS2, KHDRBS1, EIF4G1, SUMO2, RBMX, HADHA, PLK1, PIH1D1, PPIA, TGIF1, RAB11A, COA5, HNRNPA0, CCN1, RRP1, PHF20, GPBP1, PRDX4, RALA, HIGD2A, SCAND1, UBE2N, YBX1, CD63, PFN1, SDCBP, YY1, PSMB4, PRIM1, SPG21, MVD, PDCD5, FBXO22, CHORDC1, MAD2L2, MT-ATP6, DCTPP1, SMIM26, KGD4, RBM8A, YWHAQ, KRT10, NAA50, ISCA1, ASPM, NAE1, CENPM, SPCS3, HNRNPF, VPS29, SRSF3, MTCH2, THOC6, PFDN5, AGTRAP, H3-3B, RPL39, THY1, XPO1, TMX2, SMC3, HTATSF1, MYL9, PLD3, SOX4, SF3A3, NAA20, PYCR2, NR2F6, PDCD10, IVNS1ABP, WDR74, CCDC85B, TXNL4A, RNASEH2A, WFDC2, PSMD12, SMCO4, KRAS, ARL6IP5, PSMG1, PITHD1, AHCY, PYCR1, NEDD8, ECH1, RPL30, SF3B2, NFYB, RPL17, PPM1B, RALY, TCEAL4, HNRNPA3, NDUFA12, ACAA2, PUM1, TUBA4A, NIP7, GET3, XRCC6, EMC8, SELENOT, OIP5, NRDC, MRPL34, MSH2, PRDX3, RTN3, ATP5F1A, FKBP1A, MT-ND4, LSM2, RPL32, PSMG4, RBIS, WAC, TMSB4X, PWP1, WDR1, RCN1, CYCS, JADE1, CTBP2, PPA1, PPP1CA, GLUL, ASNS, RAB7A, ATP2B1, TPX2, REST, SLC39A1, MANF, ARGLU1, BUB3, PPIG, ADM, MICOS13, ATP5MC1, FIP1L1, EIF5A, C1orf122, ATP5PB, SMARCC1, TSG101, KDM5B, KIF20B, SPC25, TSPO, CTSV, MAGOHB, SYNCRIP, MRPL10, HLA-B, SMIM20, IPO5, FIS1, KIF22, TMED10, IGF2BP2, CZIB, RPS14, GTPBP4, LUZP1, ENOPH1, FARSA, PLEKHB2, OARD1, ANXA3, ADSS2, UBE2D3, SSR1, CLIC4, TBCA, RAB10, BLOC1S1, B2M, DTYMK, CIRBP, COMMD10, TAX1BP3, COQ5, EIF1B, MARCKSL1, PIP4P2, MRPS31, TCOF1, FXR1, ACTR3, NDUFB11, HMGB1, XRN2, MPHOSPH8, RPL27A, C1D, MACF1, NREP, MAPRE1, PLEKHJ1, PARL, CDC20, ZCRB1, CWC15, MTF2, PPIL1, RHOA, NRBP1, RBM25, NUP35, TRIAP1, SRSF1, FDPS, ORC4, EIF2S2, DAZAP1, HDDC2, TMEM183A, SSRP1, FKBP8, AP2M1, HAUS1, BUD31, UROS, UTP18, HSD17B12, MAL2, SQSTM1, UCHL3, ARPC5L, RPL37, MRPL37, SNRPN, BMS1, HMGN2, SLC75A1, EXOSC9, NARF, CISD2, ARF1, GDI2, TMEM9, OXA1L, RPS25, ARL6IP4, TMA7, QPRT, NDUFS7, PTMS, PPP1CB, POLR2G, GTF3A, PTN, NPM3, SNX3, COMMD2, THAP11, TYW3, SPTSSA, RPL13A, SELENOS, ELOVL5, MRPL43, COTL1, NUDT9, ZFP42, UBB, TRIP6, TMEM97, CLPP, MCRS1, ARF6, FADS1, TRDN, APPL1, POR, NARS1, MRPS5, TRIR, MFAP1, STARD7, HPRT1, IDH3B, PHAX, NTPCR, RTRAF, PSMB3, LYPLAL1, RPL26, DNAJA1, VPS25, RPS27A, CENPV, CCN2, ZFAND6, MRPL42, ESRP1, TMSB15A, COX7A2L, YARS1, EIF1AX, CDC26, CHCHD10, SMARCA5, PCM1, PRKDC, RPL19, TMEM14C, CDCA8, MRPS7, UNG, BAG1, VASP, MALSU1, TUFM, GTF2F2, NDUFB9, CSNK1A1, SURF4, KXD1, TPI1, RPL9, NDN, CHCHD3, STAU1, CSE1L, RBBP7, MRPS30, MID1IP1, POLE4, RPS17, NDUFS6, KLHDC2, SEPHS2, CDK4, SLC39A10, ZDHHC12, C1orf35, MRPS26, NUF2
Column: mmc7.xlsx-TableS6_GeneMarkers_txt-GenesHighestInCluster3
Caption: cells in subpopulation 3, which are more primed to differentiation (5%–23%, Tables S3 and **S6**)  Table S6. Pathway Enrichment and Gene Markers, Related to Figures 3 and S7–S9

Genes (26): SOX2, CDCP1, PCDH1, CDH1, CD7, SALL4, CD9, NLGN4X, DPPA5, UTF1, FOXD3, NANOG, POU3F1, F11R, TCL1A, OTX2, LIFR, FGF4, PRDM14, POU5F1, KLF5, DPPA2, TFCP2L1, KLF4, CDH3, TCL1B
Column: mmc3.xlsx-pluripotency-Percentage_of_cells_expressing_markers_associated_with_pluripotency_and_metabolic_regulation
Caption: chromosomal abnormalities (Figures S4A–S4F), and for confirmation of pluripotency by embryoid body formation (Figure **S2**)  Table S2. Comparative Summary of Levels of Expression of Key Genes Involved in Pluripotency and Metabolism in StemFlex and TeSR-E8 Media (Pluripotency, Proliferation and Survival, Metabolism), Related to Figures 3, S5, and S6

Genes (27): IFITM1, KLF4, NR6A1, DPPA2, COMMD3, TRIM22, LEFTY2, NODAL, NOG, REST, SFRP2, IFITM2, FGF4, DNMT3B, GBX2, GRB7, CRABP2, LCK, LIFR, PTEN, GDF3, IL6ST, CXCL5, TCF3, PODXL, CDH1, LEFTY1
Column: mmc3.xlsx-proliferation_and_survival-Unnamed_0

Genes (13): SCT, TMEM35A, ATP8A1, FPGT, HESX1, IDO1, PFKFB2, ZNF571, DOP1A, GAL, CHST13, SEMA3A, BRIX1
Column: mmc3.xlsx-metabolism-Unnamed_0

Paper: PMC6135898 (part 2 of 2)
